Paper: PMC8100287
Source: Rummagene, which extracts columns of genes from supplementary tables. Genes are given as human symbols even where the study used another organism, and not in the table's order.

Column: 41467_2021_22688_MOESM8_ESM.xlsx-ExpressedTFs-target_id; 41467_2021_22688_MOESM8_ESM.xlsx-ExpressedTFs-gene_id
Caption: of these SFs at TFBS also arise from previously occupied H2A.Z-containing nucleosomes. We identified **5**  Supplementary Data 5
Genes (103): WT1, ELF1, ELF2, KLF15, TFAP4, KLF12, ELK3, GLIS1, JUND, ELK4, NR1H2, MAFK, JUN, FOXJ3, ETV4, KLF13, EGR2, FOSL2, E2F7, IRF4, RUNX3, ZFX, GLI3, KLF3, ETV5, ETV2, TBX1, KLF8, FOXI1, IRF5, BACH1, GABPA, IRF2, FLI1, PRDM1, NRF1, SOX9, JUNB, ELK1, E2F4, GLI2, NFYC, NFYA, NR4A3, NFE2, SP4, SP1, PRDM4, FOSL1, CEBPZ, EHF, TFEB, E2F1, SP3, EGR4, ELF3, ELF5, STAT1, FOXQ1, NFKB1, ZFP28, KLF5, SOX15, SP2, KLF9, ZFP42, SNAI2, MAZ, TFDP1, SPI1, SPIB, ETV7, ETV6, PBX3, KLF4, RUNX2, ERG, BACH2, KLF1, FOSB, SALL4, PATZ1, FOS, MAFG, RUNX1, NFYB, E2F6, CPEB1, KLF6, MYOG, EGR1, FOXL1, ETV1, SNAI1, KLF16, FOXM1, FOXO4, TBX15, ATOH1, STAT2, ZIM3, IRF9, ETS1

Column: 41467_2021_22688_MOESM6_ESM.xlsx-Fig2_wt_shz_upregulated-extGene
Caption: 7 but, a greater number of promoters from cluster 5 become active (Supplementary Data **3**)  Supplementary Data 3
Genes (258): PPIF, TADA2B, MB21D2, FADD, TOPORS, FHL3, RELT, CLUH, SYNGR2, HOOK3, TRAF4, PLS3, SPRR1A, KRT4, GSN, FBXW5, IGF2BP2, SDC4, INO80C, ZC3H7B, ANGPT1, SMAD7, EDN1, DUSP6, ZCCHC3, RASSF8, MRPS6, PROM2, EIF4G1, FGFRL1, FGD4, FLRT3, IL34, ACAP1, FAM124A, F3, TAB2, AP1M1, ECM1, NFE2L3, RGCC, SNRK, SURF4, ARHGEF18, PROSER2, ZBED2, GGT5, FAM3C, PNMA1, FAP, MIER2, B4GALT5, SRPK1, KMT2D, LAMA1, PAPPA, IKZF2, DDI2, C12orf75, EMP1, ZNF185, GJC1, ANXA1, FXR2, AMZ1, PLXNA1, CST6, DGKI, ZNFX1, WDR5, ALOX5AP, ZNRF2, DYRK1A, PTPRE, ABCA6, ARHGAP23, PHLDA2, BLZF1, CRNN, PRKCZ, CHRNB1, APRT, SLX9, TP53I11, PTGR3, TTPAL, UXS1, FEM1A, FBLIM1, ZBED4, ALOX12B, UBE2G2, PPP1R12C, MTMR12, ZG16B, SKIL, NEB, IFRD2, SH2B3, SLK, NIPAL2, NCOA3, EPB41L1, PRRG4, CMTM3, MYL12B, ZNF354A, MYO5B, MICAL2, CTXN1, NCOA5, ARHGEF11, RDX, RHPN2, NUTM2G, GNA11, SLC25A43, BACH1, SLITRK6, LRRK1, SAA1, TXLNA, ANXA2, FURIN, SLC25A24, CDR2L, A2ML1, ARF4, SPATA13, IGFBP3, LCAT, USP12, MRAS, HES4, SLC7A2, NR2F6, FNDC4, RTN4RL1, TRIM35, LIF, GPATCH4, DLGAP4, BTG3, BRI3BP, PHACTR3, SMIM13, CERS3, ARHGAP39, GNB4, TFRC, RHOT2, HTR1D, APC2, MGP, LPAR5, ABL2, MYL9, KATNAL1, PLXNA3, MCL1, CHAF1A, ITPRIPL2, PRKAG2, NFATC2IP, DNER, PTPRF, MARK1, DMWD, NCLN, BAIAP2, AGPAT2, RAB11FIP1, CUX2, RNF19B, CARD10, STK3, DEXI, ZEB2, TRMT1, PUS7, GLP2R, P4HA3, MICALL1, LGALS7B, POLRMT, ANKRD29, AP5B1, MXD1, BDP1, DYRK2, CDC34, POSTN, DNAJB4, LRP10, PTPN21, KRT80, TPST2, TACSTD2, OVOL1, GLIS1, FAT1, NAV3, TRIM36, IGFBP7, RAET1E, SCEL, PTHLH, SIRPA, ITGB3, JUN, TRIM65, RABL2A, SLC75A1, ARHGAP17, LAMA3, PEAK1, FBXL3, COL6A3, CDK10, ZNF567, SLC5A3, CA2, ZNF236, KLC3, GPR75, ATP6V0C, ZDHHC8, ABHD17A, INPP5E, SLC2A5, PANK3, ITM2B, BTBD3, VSTM2L, WIPF1, GFOD1, UBE2D2, ADAMTS6, DPP7, GEMIN4, MUC21, RNF11, RPUSD1, BOP1, DYNC1LI2, ULK2, APOD, MGRN1, ZNF696, CUL4B, TES, LLGL2, CLMB, TTLL3, KRTDAP, SPEG, RAB25, RND3

Column: 41467_2021_22688_MOESM6_ESM.xlsx-Fig2_wt_shz_downregulated-extGene
Caption: 7 but, a greater number of promoters from cluster 5 become active (Supplementary Data **3**)  Supplementary Data 3
Genes (122): PHGDH, METTL6, KLLN, KHDRBS3, NUP210, MAFB, FREM2, PICK1, NPR2, DBT, NOL9, SLC25A12, NFATC4, CCNG1, SLC25A1, PTCD2, DDX18, HSPD1, KIAA1217, SEMA3F, LZTFL1, IL17RC, SLC44A2, SAMD12, SUPT7L, ADD2, RWDD2A, POLR2M, EIF3I, SH3YL1, VHL, MRPL11, ZNF322, ZFP90, UNC80, SORT1, ACBD4, MRPL28, ZNF768, SSB, TNS1, RWDD2B, NEDD4L, FKBP5, ENSA, CCDC51, CHAD, USP11, TNNI2, DCAF4L1, AGER, RNF20, EIF4EBP3, KLHDC10, PLEKHH2, NUDT6, ACACB, AK2, PPP1CC, ORC3, FOXO3, LIAS, GTF3C5, C1orf210, CNIH4, PGPEP1, ERLIN2, PCYOX1L, ENPP5, PTGR2, EIF2S3, TBCA, OBSL1, SH3BGRL2, TTK, STK16, SNRPE, HID1, KCNT2, LONP2, DNMT3B, GATA3, TRPS1, SLC27A2, MAP4K2, FAF1, HMBS, FECH, GNPAT, SMPDL3B, RARS2, CCDC88B, ARNT, F5, ZNF280D, SERPINA5, THOC3, POGZ, ID2, TMEM144, TBC1D8, TOX2, ERMP1, FAM20B, XPO7, NTPCR, FUCA1, PLSCR4, ECSIT, HYAL1, OSCP1, PEX5, GLB1L, YIPF4, CLGN, LRG1, RNF6, SEL1L3, CHLSN, MPP1, OSBPL6, HIGD2A

Column: 41467_2021_22688_MOESM6_ESM.xlsx-Fig3_wt_tgfb_upregulated-extGene; 41467_2021_22688_MOESM6_ESM.xlsx-Fig3_wt_tgfb_downregulated-extGene
Caption: 7 but, a greater number of promoters from cluster 5 become active (Supplementary Data **3**)  Supplementary Data 3
Genes (341): B4GALT5, GPATCH2L, ZNF287, RIT1, GSN, OSBPL2, TMEM139, PTPRM, TMF1, SGPL1, PMAIP1, KANK1, BRAF, CYTH1, STX3, RNF103, GABRA3, DNAJC10, ARHGEF28, MFGE8, SYNE2, FAM174A, TMEM187, BICD2, TGFBR1, MINK1, ZNF274, JAK1, CEP170, GPAM, DNMBP, CDH13, PDZK1, DNAI4, HIF1A, H6PD, GPR137B, C11orf91, HBEGF, MAST2, IER3, VCAN, RAB5B, IGF2R, RASSF6, MAP3K10, KCTD2, NPHP3, FBXO38, ZNF275, AMIGO3, CCSAP, RNF215, SUMF1, BTG1, ZNF260, EIF2AK3, UBAP1, PLEKHM1, ZNF846, KRT6B, CTSB, DNASE1L1, SPATA18, BLOC1S2, C6orf132, STK17B, ATP9A, ALS2, LIF, ITPRIPL2, CCDC9, NAGK, RLIM, MYL2, SLC22A5, ATP6V1D, ATP6AP2, ATP6V0D1, DUSP3, MUC1, ZNF836, RANBP17, RNF170, PDLIM5, FAT1, SLC46A1, SMIM14, RGL1, SRP54, PAX8, TVP23C, IQSEC1, TIMP3, BTBD19, FXR2, OSBP, RAB1A, SERAC1, PRKAA2, GALNT6, CXCL3, CAMK1G, SLC25A42, ATP7A, ZNF738, TXNDC15, PURB, STX2, STAM, GALNT10, SP110, ARK2N, ADAMTS7, SEC24C, NEURL1B, FCHSD2, C6orf89, KLHL22, USP31, PPP2R2C, RAP1GDS1, SMARCA1, OGFRL1, SLC9A7, RASSF3, CYP24A1, ADAM19, XYLT2, TP53INP2, ARFGAP1, PHF1, MAPK8IP1, STON2, FAM228B, RAB22A, ZNF160, STAT2, ZFP36L2, ASPHD2, SPPL2A, HSD17B2, PF4, LIMS1, DYNC1I2, VPS9D1, SLC16A4, MSLN, ZNF629, ERBB2, TMEM150C, TCF12, MFSD6, ABCA7, ERMAP, JAK2, RYBP, AACS, SPINK6, VTI1A, LYRM9, MVP, PLSCR3, CDR2, NBEAL1, F3, SHOC2, SLC38A2, ARIH1, PARD6G, PPP2R5B, MTMR10, DNAJC3, SLC37A3, DOCK7, IQGAP1, SSH2, IKZF2, TPMT, VMP1, DGKA, B4GALNT1, RAB11A, OAS2, DCUN1D3, HDAC11, HEG1, TWSG1, ARRDC4, ARHGEF10L, IRAK2, PLAU, PIK3IP1, NRIP3, EXOC7, VAMP3, RBKS, OTUB2, C1GALT1, TBC1D9, SPOCK1, ARL8A, CYB561D1, SYNGR2, RNASE4, CYRIA, SEMA4F, SLC1A4, DCAF10, HS1BP3, SEC61A1, RRBP1, MAP4, RNF11, CABYR, HIVEP3, SEC23A, PIP4K2C, CRYAB, ZBTB47, ANTXR2, FBN1, FAM124A, GANC, APBB2, VPS13D, GAS6, SYNE1, KLHL25, SGTB, NIPA1, CLIP1, DNAJB6, HIF1AN, CNN3, CMPK1, ERAP1, SNX33, LPGAT1, EPHB2, CYB5R1, ZC3H12A, WIPI1, PDCD1LG2, DISP2, IFI27L2, FLNB, CAPN2, NRBF2, LACC1, MYH9, AAK1, MARK1, ELL2, RALA, TNC, KRT16, RPS6KC1, GNAS, GFPT2, SLC39A13, ADAMTS1, LASP1, CDCP1, PSORS1C1, MGST3, PIGQ, SAT1, FUCA2, TBC1D20, EPS8L1, RGS11, SUCO, PRUNE2, ARSI, TMEM131, LMLN, AGO4, LAMB2, TMED2, DHRS1, TPRG1L, TDRD7, GCC1, CTNS, SENP2, PAFAH2, ZNF91, SIDT2, HMOX1, SLC44A2, KHNYN, RHBDF1, ELK3, C8orf58, MAPK8IP3, MYD88, RAB6B, ROR1, ZFYVE16, TRAM1, AIDA, AFAP1, ATOSA, NKX3-2, PINK1, RALGPS1, RELB, CNOT12, STK32A, CERS5, UGGT2, TLE6, NRIP1, TACC1, SLC52A3, C10orf88, NTN1, FLRT2, ANKIB1, UAP1, LRRC8A, RP2, MN1, FCHSD1, GPR157, TRIO, LARP6, NBEA, POLH, TMED9, TMEM254, P2RX4, LPAR1, CFLAR, AK5, AHCYL2, PTK2, CAP1, TJP1, NLRP3

Column: 41467_2021_22688_MOESM6_ESM.xlsx-Fig3_wt_ca1a_upregulated-extGene
Caption: 7 but, a greater number of promoters from cluster 5 become active (Supplementary Data **3**)  Supplementary Data 3
Genes (239): ASCC1, TMEM178B, GATM, HPS3, LIMD1, TLE6, NCAM1, TSC22D1, RRAGA, DTNB, PAK4, CDC50B, NAP1L5, FAHD2B, KCNK2, SLC5A1, CCDC28B, EPCAM, MYEF2, ITGB3, BID, ZNF513, MCOLN3, TNIP1, TMEM38A, GHDC, LY75-CD302, EIF2AK3, NBEA, SULT2B1, SLC67A1, AGBL5, EPDR1, ZBTB12, SLC52A3, TCFL5, PCOLCE2, SLC25A36, WNK2, SNAI3, SOBP, RPS6, LMLN, FCGRT, HAUS5, SCPEP1, DHRS2, HOXA7, PODXL, EGLN2, ITGBL1, NRIP1, NHERF1, ELMOD1, CDK5R2, TMEM54, TCF7, MACROD1, P2RX4, RALGAPA2, ZNF274, TCEA2, COL22A1, CYP2E1, BMP8B, FAM131B, RPH3AL, ADAM17, C6orf132, ARHGEF38, GBA2, SLC47A1, ZNF681, TRIB2, SYN3, FA2H, MUC20, TGM5, GK, PRKAR2B, CLDN4, PRKAA2, RBM10, ST3GAL6, GALT, KANK1, TMC7, CMTM7, ATP2C2, SLC12A2, HEMK1, IFT70A, COX6B2, VMP1, OVOL1, IFT43, ZBTB39, ENTPD6, CYB561, STC2, GJC3, FZD4, CDC42EP5, MLYCD, PCLO, MATCAP1, TEKT3, B4GALT5, LGALSL, PPP4R4, CITED4, KLRG2, ZDHHC23, SPNS3, COASY, RBBP8NL, FAM227A, CYP4F11, UBE2R2, VWDE, SLC44A2, HPGD, MUC21, VTCN1, POFUT4, ZNF621, SREBF1, SMCR8, ZNF501, AMN1, ZNF785, ABCB9, GFI1, CMTM3, TGOLN2, PLAT, ZNF233, SYT12, PYCR1, TMPRSS4, SUSD2, ZNF577, RRAGD, GLIPR2, TNFRSF19, HMG20B, SPEF2, DNAH2, RECQL5, TSPAN2, ZNF234, ERMP1, FOXI3, SLC4A3, KCNH8, MIA, HSD17B3, ATPAF2, ZNF32, IRAK2, SYNGR2, PCCB, SLC9A7, SLC25A29, NRTN, EFCAB5, PDK1, PGF, GRHL2, RARRES1, ZNF780A, ELF3, KIAA1958, RHBDF1, ZNF518B, ZNF260, PTK6, MIEN1, PHC3, TNFAIP2, ALKBH5, CBY1, QTGAL, FANCL, SERTAD2, TET1, HYDIN, MKNK2, ZFP62, NGFR, ZC3H12A, KLK5, PTGR2, RCAN2, CRELD1, TMPRSS13, ENO2, RAB15, S100P, IL17RD, B9D1, ANAPC16, LCN2, GSTZ1, NDRG2, ENPP4, TSPAN15, KRTCAP3, ARHGEF10L, GDPD3, STEAP2, SCRN1, MAP3K10, PHLDA1, NRBF2, TRPV4, CMTM8, DNAJB12, GXYLT2, GCA, NCCRP1, SRCIN1, ERBB2, CIMIP5, FCGBP, DYRK2, THEM5, CCDC121, ATAT1, CCDC40, EXOC7, KCNJ2, ZNF222, DYNLT2B, IFITM1, ZNF630, CYP2J2, FUT3, KREMEN2

Column: 41467_2021_22688_MOESM6_ESM.xlsx-Fig3_wt_ca1a_downregulated-extGene
Caption: 7 but, a greater number of promoters from cluster 5 become active (Supplementary Data **3**)  Supplementary Data 3
Genes (360): PPFIA2, IL6R, FADS2, FPGS, PSMB5, ANKRD2, NDUFA5, CLCA2, PUF60, BASP1, FAM89A, NRSN2, ATG5, SIPA1L2, FBXO28, OSBPL10, ACAT2, NPC1, ZBTB24, ZNF41, MED10, POLR3B, MEX3B, RHOG, GJA3, TRIM26, EDARADD, AK1, MDM2, STAG1, MSH3, DNAJC11, RIPK1, FLI1, C8orf82, BMPR2, FNTA, RPS19BP1, SERPINB5, BLZF1, ABCC2, NUCKS1, ZNF385B, CADM3, THAP4, CC2D1B, UBE2Q1, EXT1, TSHZ1, SLC18B1, PTPN14, MRPL49, ST6GAL2, CSRP1, GPM6B, DBN1, KCTD8, CD99L2, TBX3, UBE2E3, PMM1, PTGER2, ELF4, FASTK, EMP1, HIP1, EVC2, ARID4B, MMS19, HTATSF1, MAPKAPK2, TMEM237, GALNT2, ZNF443, ZNF71, DDB1, CCSER2, RANBP10, DNM1L, LRRK2, TCN2, CMPK2, CLK4, PIP5K1A, HSD17B11, PCGF5, NAGPA, TDRD5, CDKN2C, DYM, IDH3A, IGFL2, ZNF696, PEA15, MRPL24, ARL9, ZNF318, MAPK6, SLFN13, NENF, TGFBRAP1, ZEB2, ZFYVE9, ZNF253, HNRNPH2, IFT25, COL17A1, CCDC80, SLC36A4, CTF1, SNAPC2, IER5, NEDD4L, ZNF354C, MALT1, SNRK, F2R, SNAI2, ITGA4, HAUS3, PI4K2B, IGFBP6, SGK3, MAMLD1, SLCO2A1, GHITM, SRP72, PITPNA, FAM114A2, ABI1, ZNF528, RDX, UBC, DSC3, ROS1, DTX3, RAB11FIP2, ACIN1, ARAF, BTBD7, COMMD9, SYNCRIP, SS18, ZNF605, ALKBH3, CDH24, DYNC1H1, CCND3, LCP1, MAPK4, ZNF880, TARBP1, MED13L, STX10, SCRIB, SEC24B, FAM53A, HNRNPC, PRKAB2, FAM168B, TWIST2, CTDSP1, PHACTR2, ARHGEF11, FERMT2, BCL2L13, SMAD1, ADAM9, RAMP1, NAV2, UBR3, CAV2, MB21D2, CDK17, DIP2B, EGLN1, RNPEP, TAF4B, PLCE1, ENDOG, BPNT2, PTMS, PCDH9, IQGAP2, ARMCX3, SP5, PPP2CB, SF1, WDR74, TMEM248, TLL1, ATP8B2, USP3, PEF1, PES1, PDE7B, C19orf47, FRYL, ARHGAP17, PSEN1, EGFR, SF3B5, FASTKD1, TM2D2, CCBE1, PRCC, S100A11, UBQLN1, GIT1, UBR5, CHFR, SNAPIN, PTGFR, FLOT2, NAPEPLD, RNF138, PIK3C3, EVL, BAG2, FER, HSPB8, COL6A1, RPS6KA3, WDR12, SLAIN2, HYAL3, ZNF219, FDPS, MCL1, DUOX1, FBXO31, RNF32, DEDD, WDR7, SLC39A14, NME7, DIAPH2, FBXO21, CCND2, FECH, ADAT3, SH3BP5L, GALNT15, FSTL3, CLEC2B, ACBD6, GGPS1, GUK1, HDHD2, ZNF136, CLDN23, SCCPDH, LIX1L, BTG3, UBE2B, NAP1L4, ACTR3B, TAF5L, ZYG11B, THOC7, POLR2A, GPHN, ADIPOR1, SLC16A2, SIPA1, NUBP2, ALDH1L2, ASAP1, GUCY2D, WEE1, RRAS2, NAV1, NDFIP2, VSTM2L, TGFBI, IFITM2, APRT, SYDE1, DRC8, MBNL1, SVEP1, HECW1, WNK1, UTP14A, KATNAL1, TRIM11, DENR, TMEM164, GLDC, DAAM1, TEAD4, ERI3, SLC27A3, PLP2, FRS2, DNAAF2, LRP4, CDC42BPA, FLNA, NR3C1, KATNA1, LRRC8E, HMGCR, ADCK2, CD40, NDUFS2, EXOSC4, RNF182, TGFB1I1, DLK2, CXXC1, BRMS1L, ARF5, ENAH, PPP1CA, ADH5, SP3, BAP1, TOP2B, WSB2, ATXN10, LTBP1, PKP2, CRK, SYK, WDR37, PSMD6, RPRD1A, ZNF672, JOSD1, ZNF777, KCTD10, GPS2, ARL5A, NUB1, OXR1, ZNF618, HTR7, GRB10, SERPING1, NTPCR, USP12, SMARCD1, LGALS7B, RPP25, ST7, VPS51, CRTC2, FKBP9, RIC8A, SLC4A2, GPSM2, HMGN5, WDR82, TOMM20, ZNF205, OLFML3, FLG, ETV3, KRT222
